Paper: PMC4015654
Gene lists read by software from the paper's tables and supplementary files (Rummagene). Names were converted to human gene symbols, whatever the organism studied; row order is not kept.

Column: 1471-2105-15-66-S5.xlsx-CHB_CEhZ_common_with_CMS-Unnamed_3
Caption: from, the point of minimum CE coincident with ~33% heterozygosity (Figure 10; Additional file **5**)  Additional file 5: Figure S3Positional Orientation of Real Genomes in Information Space. The randomization strategy termed “RAND2” can be explored beyond the limits of heterozygosity observed in the HapMap population (i.e. 23.9% to 31.2%) across its entire parameter space i.e. 0 to 100% (blue line). Zooming into the real genomic data we discovered that all sequences including the modelled RAND1 (represented in red) converge towards a single point corresponding to that where a minimum compression efficiency (maximum noise) can be obtained. From a complex systems science perspective this point in informational space is a graphical representation of ‘The Edge of Chaos.’ This phase transition is important because computational capacity and evolutionary potential are thought to be maximised here  Click here for file
Genes (8): ANKS1B, EDAR, EPHB6, EVI5, EXOC6B, GTF2I, HERC1, PTGS1
